Paper: PMC13586037
Source: Rummagene, which extracts columns of genes from supplementary tables. Genes are given as human symbols even where the study used another organism, and not in the table's order.

Column: 280_2026_4946_MOESM1_ESM.docx-0-GENE
Genes (10): MUTYH STK11 MSH6 PMS2 BRCA2 BRIP1 CDH1 TP53 MSH2 MLH1
